Source: Rummagene, which extracts columns of genes from supplementary tables. Genes are given as human symbols even where the study used another organism, and not in the table's order.

Genes (30): IFIH1 TBK1 EIF2AK2 MX1 MRE11 POLR3A IRF9 STING1 DHX36 STAT1 PDPK1 TP53 CGAS OAS3 CHUK RIGI PNPT1 TLR3 OAS1 AKT1 PLSCR1 TLR9 STAT3 IFT122 PDK1 IRF3 AIM2 CXCL11 IFI16 TRAF6
Column: 41467_2020_19684_MOESM4_ESM.xlsx-Fig_1e-Unnamed_0; 41467_2020_19684_MOESM4_ESM.xlsx-Fig_1e-Unnamed_11; 41467_2020_19684_MOESM4_ESM.xlsx-Fig_1e-Unnamed_19

Paper: PMC7672082
